Gene lists read by software from the paper's tables and supplementary files (Rummagene). Names were converted to human gene symbols, whatever the organism studied; row order is not kept.

Genes (6): TGFB3 MMP2 PTGFR VEGFB ACTB MMP9
Column: 12905_2022_Article_2132.nxml--Gene
Caption: control subjects using Trizol reagent method [3]. Extracted RNA was quantified on Nanodrop spectrophotometer (ND-**1**)  Primer sequence of PTGFR, MMP9, MMP2, VEGFB, TGFB3 and ACTB genePTGFRMMP9MMP2VEGFBTGFB3ACTB

Paper: PMC9784108
